Paper: PMC3560060
Source: Rummagene, which extracts columns of genes from supplementary tables. Genes are given as human symbols even where the study used another organism, and not in the table's order.

Column: mmc2.xls-S1_GE_data-Human_gene
Caption: architecture (p < 10−3) (Figures 3A and 3B; Tables S2A and S2B, Figure S3A, **Document S2**)  Document S2. GE Data; Repeat Class, Repeat Family, Repeat Name; Repeat Content HsChr21 H3K4
Genes (103): ABCG1, ADAMTS1, ADAMTS5, ADARB1, AGPAT3, APP, ATP5PF, BACE2, BACH1, BAGE3, BRWD1, C21orf58, C2CD2, CBR1, CBR3, CBS, CCT8, CFAP410, CHAF1B, CLDN14, CLDN8, COL18A1, COL6A1, COL6A2, CSTB, CXADR, CYYR1, DIP2A, DOP1B, DYRK1A, ERG, ETS2, FTCD, GABPA, GATD3, GET1, HEMK2, HLCS, HMGN1, HSF2BP, HSPA13, HUNK, ICOSLG, ITGB2, JAM2, KCNJ15, LCA5L, LRRC3, LSS, LTN1, MAP3K7CL, MCM3AP, MORC3, MRPL39, MX1, MX2, NCAM2, NDUFV3, NRIP1, PCBP3, PCNT, PDE9A, PDXK, PFKL, PIGP, PKNOX1, POFUT2, PRDM15, PRMT2, PSMG1, PTTG1IP, PWP2, RIPK4, RRP1, RRP1B, RSPH1, RWDD2B, S100B, SAMSN1, SCAF4, SETD4, SH3BGR, SIK1, SLC37A1, SOD1, SPATC1L, SUMO3, TFF3, TIAM1, TMPRSS2, TPTE, TRAPPC10, TRPM2, TTC3, U2AF1, UBASH3A, UBE2G2, USP16, USP25, VPS26C, WDR4, YBEY, ZBTB21

Column: mmc2.xls-S1_GE_data-Human_Ensembl_gene
Caption: architecture (p < 10−3) (Figures 3A and 3B; Tables S2A and S2B, Figure S3A, **Document S2**)  Document S2. GE Data; Repeat Class, Repeat Family, Repeat Name; Repeat Content HsChr21 H3K4
Genes (98): ABCG1, ADAMTS1, ADAMTS5, ADARB1, AGPAT3, APP, ATP5PF, BACE2, BACH1, BRWD1, C21orf58, C2CD2, CBR1, CBR3, CBS, CCT8, CFAP410, CHAF1B, CLDN14, CLDN8, COL18A1, COL6A1, COL6A2, CSTB, CXADR, CYYR1, DIP2A, DOP1B, DYRK1A, ERG, ETS2, FTCD, GABPA, GATD3, GET1, HEMK2, HLCS, HMGN1, HSF2BP, HSPA13, HUNK, ICOSLG, JAM2, KCNJ15, KMT2C, LCA5L, LRRC3, LSS, MAP3K7CL, MCM3AP, MORC3, MRPL39, MX1, MX2, NCAM2, NDUFV3, NRIP1, PCBP3, PCNT, PDE9A, PDXK, PFKL, PIGP, PKNOX1, POFUT2, PRDM15, PRMT2, PSMG1, PTTG1IP, PWP2, RIPK4, RRP1, RRP1B, RSPH1, RWDD2B, S100B, SAMSN1, SETD4, SH3BGR, SIK1, SLC37A1, SOD1, SPATC1L, SUMO3, TFF3, TIAM1, TMPRSS2, TRAPPC10, TRPM2, TTC3, U2AF1, UBASH3A, UBE2G2, USP16, USP25, VPS26C, WDR4, ZBTB21
